Paper: PMC11466412
Source: Rummagene, which extracts columns of genes from supplementary tables. Genes are given as human symbols even where the study used another organism, and not in the table's order.

Column: pntd.0012454.s004.xlsx-S1_Table-Unnamed_10
Genes (793): RPS6, CBX3, FXR1, ACTR3, POLR2E, ABI1, RPS27, RAB14, PDLIM1, RAB6A, TCEA1, PSMA6, CLTA, MSN, LLGL1, DMBT1, PGK1, SCAMP4, DDX3X, DDX21, ITGAV, SRSF1, RPS11, PCBD1, MTHFD2, PRDX5, PAFAH1B3, HSP90B1, PSMD12, SLC3A2, PEBP1, ELOVL5, SUB1, SOD2, COPG1, ERP29, FTL, RAE1, CRYZ, G6PD, PKM, CYB5R3, PSMD13, SARNP, PRKDC, EEF1E1, NME2, RPL5, STMN1, GCN1, VIM, ATP5F1C, PAICS, PHGDH, PSMB6, CYB5B, OGA, RAB13, RBM4, ANXA7, SYNCRIP, SHPK, SPTBN1, CMPK1, CALM3, RPL10A, CSE1L, ACTR2, LARP1, ACLY, UQCRC1, TUBB6, DLAT, P4HB, PPL, NPEPPS, COX6B1, PPP1CB, RACK1, PSMA5, ARF4, HNRNPA2B1, RECQL, APEH, SRM, PRDX1, NUP155, YBX3, CORO1C, ARPC1B, ADSL, PFDN1, SNX2, ETFA, TPD52, MARS1, RPL27A, TUBB3, TXNRD1, LMNB2, TMEM109, WDPCP, CFL1, RAB2A, VTA1, HSD17B10, TOMM22, DDOST, EIF4H, STOML2, HSPA9, ISYNA1, DDX47, RAB10, AARS1, POLE3, EIF6, RPS4X, KRT18, RPSA, EIF3B, APMAP, PGD, RPL4, USP5, SERBP1, EIF3E, EIF3D, HK1, RPL22, ATP6V1B2, EIF4A1, PHB2, UBAP2L, HNRNPM, CNDP2, YTHDF2, GANAB, CYC1, ST13, RPLP0, TRA2A, AKR1B1, SSR4, CAPNS1, HDGF, PGAM5, LASP1, KRT5, HARS1, H1-4, TGM2, CALR, VDAC1, RAB35, MAPK1IP1L, KRT14, DDX5, NUDT21, TBCB, AHCY, RUVBL2, RPL9, COTL1, TUBA1C, RARS1, SLC1A5, STUB1, PDCD6IP, RPS16, UROD, SRP68, HSPA4L, PSME3, NUP35, VTN, GNB1, PSMD3, H1-2, RPL32, SUMF2, FABP5, ACTBL2, TMSB10, PCBP1, PFN2, SRRM2, TGM3, COPB2, ATP5F1B, ACTC1, RPS7, ANXA1, PRDX4, GDI1, BASP1, SRSF11, EEF2, PFDN2, RTCB, HNRNPH3, DSG1, RPS14, COMT, MYL6, ACO2, CTSD, PARP1, RBX1, STIP1, GSTP1, HSPB1, SEPTIN9, UBA1, WDR1, AIP, MAT2A, USP14, RPS21, SLC25A3, MTHFD1, CCDC124, SFPQ, UAP1, ITGA3, NASP, FSCN1, ATP6V1A, ICAM1, JPT1, PTMS, PSMB1, ECPAS, RAN, STK24, PUF60, APRT, NUTF2, ZC3H13, NIPSNAP2, H2BC12, KIF5B, DYNLRB2, PSMB5, YWHAQ, THRAP3, TPT1, RPL37A, PLIN3, CFL2, RPL29, S100A6, EZR, DOCK7, TMED9, RBMX, PPP1CC, VDAC2, IMPA1, CCT5, KRT4, COPB1, PDIA6, OAT, TRAP1, HNRNPK, XRCC6, CS, PSMC5, LRRC59, HSPH1, FAU, YBX1, PSMC6, UBA2, SNRPD1, RPL28, ACOT7, KRT10, HSDL2, SNRPD3, TCP1, RPL13, HINT1, LGALS1, SMARCE1, ARHGDIA, RNF114, NIT2, RPL15, EWSR1, AIMP2, RPL3, CAVIN1, EPRS1, SPTAN1, CAT, EIF3A, BTF3, RPL13A, HP1BP3, LSM5, FKBP1A, PRDX3, ECI1, PMPCA, CAPG, EEF1A1, SEPTIN7, RPL35, UQCRC2, PGAM1, RPL23, MAP4, SON, GOT1, BUB3, ADAR, GLS, RPL30, PRDX6, PFKM, CLTC, RNMT, PYGL, DNAJA1, DNM1L, GSN, PCNA, RANGAP1, PCBP2, ERLIN1, NUCLEOLIN, KRT16, GNPNAT1, TFG, NARS1, ALDOC, NOP58, GARS1, EHD4, RAB8A, PREP, HSPD1, YWHAB, PPP1CA, ENO2, RPLP1, PAFAH1B1, RPE, RPL18A, KRT13, TALDO1, ENO1, TRIM4, FLNB, HDLBP, CAPRIN1, AHNAK, RUVBL1, YWHAH, RPS13, BAX, RPS27A, RBM3, SRSF6, GNAI3, RPL24, DDAH1, MSH2, SEC24C, RPL7, KPNB1, RNF207, PIP, NSFL1C, RBBP7, GNAI2, H1-5, RPS15A, XPO1, SARS1, PDCD5, RHOA, SEC22B, ESD, SERPINH1, H1-3, NANS, SNRPE, RPS3, RPS5, LRRC47, NQO1, PSMC3, SQOR, MRPL12, ACADVL, SRSF3, TRIM28, NMT1, TXNDC17, RAB1A, RPL19, NUP107, SSRP1, PPIA, RPL26, VCL, KPNA5, PSMA8, SNRPA1, ATP5PD, RAB5C, ACAT2, ESYT1, TMSB4X, HSD17B4, ITGB1, NUDC, AP3B1, RPS20, KRT2, DDX17, GMPS, LARS1, DUT, CALML5, ANXA2, BID, AIFM1, SRP14, SLC7A5, CUL2, KRTAP19-5, TUBA1A, PRKAR2A, MRPS23, ACAT1, PHB1, MCM4, RCC1, TKT, MYH9, MYADM, PAK2, YARS1, PSMC2, IGFBP7, CLPP, NTMT1, DTD1, CAD, KRT1, DCTN2, HUWE1, SNRPD2, SHMT2, SGTA, TUFM, ALDH18A1, PFN1, RAB21, ATP1A1, NPM3, MYOF, CD109, EFTUD2, CSRP1, LDHB, PPM1G, XPNPEP1, MYO1C, ACTB, MMS19, SRSF2, CAND1, ZC3HAV1, FKBP4, SRRT, TFRC, RPL23A, COPS8, ETF1, AKR1A1, CAPZA1, MATR3, CNBP, CCT4, RAC1, RPL6, SRSF10, PAFAH1B2, KRT9, IGF2BP1, PYCR1, PABPC1, EIF4G1, AGPS, NUP93, ALDOA, TUBB4B, PITRM1, LRPPRC, PDHB, CAPZB, RPL18, FH, UQCRH, ABCE1, SF3B1, PSMA3, HNRNPA1, ANXA4, HNRNPU, ARHGAP1, IDH1, SNRNP200, CD44, RPL10, TUBA4A, RPL11, PSAT1, P4HA1, UBE2V1, RPS12, EHD1, COX5A, HSPE1, ELOC, CD59, PSMD1, YWHAG, DARS1, DCD, PTBP1, RPRD1B, MACROH2A1, AP2A1, SMC1A, EEF1G, NCEH1, PTPA, USP9X, SDHA, ARPC5, CDK1, HSP90AA1, DSTN, MDH2, ILF2, VPS35, SSB, RPS24, SLC25A13, FLNC, TMOD3, HNRNPUL2, MYL12B, ARFGAP1, SF3B3, GSS, VCP, VAMP3, AK2, VASP, RPL27, GOT2, DPP3, JPT2, SF3B5, RBBP4, ACTN1, PARK7, SRP9, HNRNPD, CPSF6, TNPO1, MCM2, SNX9, IPO5, HSPA5, GRHPR, CDV3, RPN1, ANXA5, ADSS2, PSMD5, UCHL1, RAB3GAP2, RPLP2, DLST, APOC3, RTN4, RAB11B, MDH1, PTPN1, ATP5PO, FUBP1, RANBP1, PFKP, SUGT1, UCHL3, STRAP, PPME1, MAPRE1, SEC13, DYNC1H1, GPI, ARCN1, GAPDH, SPRR1A, MCM3, ACP1, GNB2, EEF1A2, FIGNL1, RPA3, PLP2, SLC25A11, GDI2, CNN3, ARPC5L, MCM5, AKR7A2, CCT3, RANBP2, DAZAP1, RPL8, PNN, RPL21, CBR1, OLA1, KPNA2, TSFM, TUBB2A, MTPN, MT1G, SMC3, MRPL57, TPD52L2, S100A11, G3BP1, KRT8, HAT1, NCKAP1, PCMT1, RPS26, RNPS1, PTMA, NONO, DBNL, DBN1, C1QBP, LMNB1, RPS23, PSMC1, PLOD3, HSPA4, EIF3F, ATIC, TIGAR, LTA4H, M6PR, TIMM13, PLEC, SOD1, CCT2, ALB, DHX9, ATP5F1A, DDX25, PPP2R1A, MCM7, ALDH9A1, EGFR, ANXA6, RPS8, NAP1L1, RPA1, SLIRP, CCT7, RALY, SFN, TARDBP, CAPN1, STAT1, CORO1B, SEPTIN11, SND1, TAGLN2, DEK, CNPY2, RPL38, CSTF1, EIF5B, CACNA1F, SETSIP, PSMD14, PRKCSH, FLNA, SEPTIN2, CAP1, HMGB1, EIF2B2, POLR1G, HNRNPA3, GCLM, RPS19, BLVRA, MYH10, PYGB, VAT1, HNRNPF, TMEM33, FUBP3, GLUD1, KARS1, EIF3CL, TARS1, XRN2, HNRNPC, MARCKSL1, SMC2, LMNA, LAP3, TXNL1, SNU13, HSP90AB1, DPYSL2, PSMA1, KRT7, NACA, TLN1, DDX6, WARS1, PPIB, PSMA2, HSPA8, ATP6V1E1, HADHA, PDIA3, TPM3, TRMT112, UNC45A, KHSRP, EIF3L, RBM14, TPM1, AKAP12, CAPZA2, ETHE1, UBE2V2, TMPO, YWHAZ, EIF2S3, MVP, PSMB4, NOP2, KRT6A, TSR1, PRPF19, CTPS1, HLA-A, GSR, RPL12, CDC37, PA2G4, NPM1, ARPC4, ETFB, FASN, IQGAP1, TPI1, PFAS, HNRNPA0, ZNF207, SLC25A5, HNRNPUL1, CNN2, TOMM34, NSUN2, XRCC5, CCNB1, TOMM20, ACTR1A, BSG, TOP2A, CKAP5, CCAR2, CCT6A, RPL14, ILF3

Column: pntd.0012454.s004.xlsx-S1_Table-Unnamed_11
Genes (843): FLNC, EHD1, TPM3, RPL5, SMC1A, RUVBL1, TXNDC17, HARS1, FIGNL1, TIGAR, CDV3, NIT2, EIF3D, DMBT1, ACO2, XRCC6, ETF1, YTHDF2, TGM2, NSFL1C, KRT2, DCD, TMSB4X, CAP1, EWSR1, S100A6, RPL27, ISYNA1, PSMA3, ACTN4, ETFB, TLN1, TRMT112, HSD17B4, ECI1, PSMA8, GRHPR, GPI, RPL6, DDX6, DDX27, PIP, CNBP, PGK1, PCMT1, CMPK1, HLA-A, MTPN, HUWE1, SRSF6, RPS3, PNN, MYL12B, VDAC2, EIF3A, ATP6V1B2, RCC2, CPSF6, HSD17B10, ADSL, STAT1, CCT4, COX6B1, PFKM, TSFM, RUVBL2, SQSTM1, MIF, ANXA4, TGM3, HP1BP3, FKBP4, CCDC124, ALDH18A1, GDI1, PDCD6IP, HNRNPL, H2BC12, RPL38, NACA, DNM1L, GDI2, FUBP1, RPN1, HMGB1, CYB5R3, SOD1, PAFAH1B3, THRAP3, SEPTIN7, BTF3, SUMF2, ARFGAP1, PSMC4, PPIB, ACOT7, DLST, CSNK2B, ADSS2, CYB5B, EIF3F, SHMT2, DDX39B, SNX9, SMC2, PKM, CTPS1, HSPB1, TRIM4, TMEM33, SCAMP4, NME2, DDOST, LGALS1, SLC25A11, RPS25, SRSF1, HNRNPA0, MYADM, IPO5, HNRNPH3, MATR3, AIMP2, HNRNPC, GCN1, EFTUD2, SURF4, PSMB5, RPL19, IARS1, ETHE1, CNDP2, ACAT2, DDX25, ZC3HAV1, SRRT, KRT1, PTPA, RNF114, IQGAP1, DARS1, RPS13, PFDN2, ACTN1, C1QBP, HSP90AB1, HADHA, ARPC1B, KRT18, PREP, MYO1C, CAPRIN1, MCM7, RPS6, TIMM13, FAU, PLOD3, RAB13, XPNPEP1, MACROH2A1, PSMC2, BASP1, DAZAP1, MCM2, RNH1, GOT1, ATP6V1A, DDX3X, PRDX6, EEF1A1, ACTC1, RNMT, RPL18A, GSS, PA2G4, TFRC, PTMA, ANXA5, CORO1B, ANXA7, MDH1, PPL, H1-5, RPL14, PSMD3, SRM, UROD, NOP58, ERP29, DSTN, PSMB4, BLVRA, ALDOA, DLAT, PSMA1, HNRNPR, ELOVL5, POLE3, RPS27, PUF60, DDX17, CFL2, KRT13, PSMC6, TOMM34, SLC25A5, YARS1, SETSIP, HNRNPUL1, RAB6A, MSN, RPLP1, ZNF207, NUP155, HNRNPH1, ALDOC, SCAMP3, TAGLN2, HNRNPK, SQOR, PFAS, SUGT1, RPL3, AP2A1, HDGF, SRP9, MCM4, LRRC59, RPS26, PPP1CB, ZC3H13, PABPC1, CCAR2, TPD52, POLR2E, WARS1, CBR1, HSPA4, HNRNPF, NAP1L1, CALM3, EEF1B2, RPL7A, TPM1, MYOF, RPS19, PHB2, SERBP1, DEK, MRPS23, RPS8, NCEH1, VCL, SRP14, SF3B1, DPP3, SOD2, EIF4A3, RANBP1, RANBP2, RANGAP1, RPL35, ATP5F1A, G6PD, LDHA, PTMS, AKAP12, CSRP1, LDHB, NMT1, GSR, MYH10, DHX9, BSG, UQCRC2, ALB, HSP90AA1, SNRPD1, AHCY, SRP68, TUBB6, RPLP0, PCBD1, TARS1, SMARCE1, CTSD, SRSF2, SARNP, PFDN1, XRN2, CCT2, CAPZA2, HAT1, PYGL, ACLY, PSMD1, PSME3, EIF3L, KIF5B, CSE1L, ILF2, PADI2, ALYREF, CALR, ARHGDIA, RPL23A, SNRPA1, ARPC4, ATP5PO, ITGA3, DNAJA1, PFKP, DYNC1H1, NUP93, RPL26, RPSA, PTPN1, RPRD1B, EIF3E, RNF207, DDX5, TNPO1, MTHFD1, TCP1, PDHB, ACAT1, H1-3, CCT8, AARS1, RPS15A, ANXA1, RPL23, SLC25A3, APOC3, FTL, PRKCSH, CAPN1, EEF1D, AIP, TUBA1C, RBX1, TRA2A, PFDN5, RPS18, G3BP1, CLTA, CNN3, RPS24, ECPAS, ESD, MRPL12, RCC1, ENO2, TMSB10, NOP2, XPO1, PRKDC, RPS14, LMNA, MT1G, TUBB, SLC1A5, EIF4A1, WDR1, EIF2S3, UCHL1, ILF3, ATP1A1, GCLM, PRDX1, ATP5PD, PPM1G, PPME1, TAF15, SFN, CBX3, NSUN2, CUTA, ATP6V1E1, COX5A, CUL2, KRT6A, STK24, YWHAH, KRT16, ATP5F1C, MDH2, MRPL57, TMPO, RPS16, RTN4, VTN, LAP3, PCBP2, UQCRC1, CCT6A, SMC3, NUDC, CALML5, TRAP1, VDAC1, VAT1, ANXA6, EEF1E1, MMS19, P4HA1, MAT2A, HSPE1, HSPA9, PRDX5, GNB1, AP3B1, AKR1A1, UNC45A, RPS2, PAICS, PFN2, PSAT1, USP9X, CNPY2, VAMP3, EIF5A, HINT1, TUFM, RAB8A, MAP4, TUBB3, KRT4, HSP90B1, CAPG, PTBP1, EGFR, DDX21, HSPA4L, CAPNS1, DPYSL2, PPP1CC, COMT, SEPTIN2, EIF3B, RPL12, CANX, ETFA, RAB10, RAB14, ESYT1, ICAM1, RALY, UBE2V2, KHSRP, GARS1, EIF4G1, CLIC1, RPL8, RPL30, SLC3A2, ACTB, RPS12, TCEA1, RAB21, NPEPPS, LMNB1, FXR1, SNRPD2, SND1, MARCKSL1, RPLP2, LASP1, COPB1, OAT, HK1, RPS17, AGPS, GFUS, PSMB3, VPS35, APEH, ABCE1, KPNB1, SYNCRIP, PDCD5, GSTP1, AHNAK, GNAI2, NIPSNAP2, DBNL, FSCN1, NPM1, PSMC1, PHB1, PGD, RPL11, MYL6, CYC1, TUBA1A, RBM4, NUDT21, LARS1, ADAR, LARP1, TOMM22, NAP1L4, LMNB2, PSMD14, KPNA2, RAN, KRT10, DCTN2, RBBP4, MAPRE1, RTCB, FABP5, PPP2R1A, FKBP1A, SFPQ, ARPC5, HSDL2, PDLIM1, PSMA6, RPA1, CDC37, FASN, RAB2A, PEBP1, GLS, RBBP7, OLA1, SLC25A13, PGAM1, DBN1, PPIA, JPT1, RPL7, NARS1, APRT, COTL1, CLTC, GNPNAT1, YWHAB, SERPINH1, RAC1, RBMX, ATP5F1B, SPTAN1, P4HB, SRSF3, EIF2B2, KRT5, RAB35, FLNB, MTHFD2, HSPH1, ARF4, NUCLEOLIN, ERLIN1, RECQL, RBM14, IPO4, ARHGAP1, ABI1, PPP1CA, PSMD13, GMPS, HDLBP, ACTG1, LSM5, KPNA5, MYH9, STMN1, PITRM1, EIF4H, LSM2, TUBA4A, TARDBP, RARS1, PMPCA, OGA, CCT3, CD44, POLR1G, COPS8, EZR, RPL10, CSTF1, H1-2, CORO1C, SLIRP, COPB2, RPL13A, EIF3CL, RPS20, PAK2, SEC13, DYNLRB2, AKR1B1, VASP, FH, NANS, RPE, EIF6, XRCC5, MSH2, RPL22, UCHL3, DOCK7, CAND1, SNU13, RPL28, SEC22B, PCBP1, SPRR1A, PAFAH1B1, SRSF10, PNP, YBX1, HNRNPD, SF3B3, M6PR, CNN2, NQO1, RPS7, SNRNP200, TUBB4B, SSR4, COPG1, ELOC, RPL37A, TXNRD1, PGAM5, RHOA, PSMC5, HNRNPA3, HNRNPA2B1, YBX3, HSPA8, HSPD1, UBA2, RPS3A, GAPDH, HNRNPM, TOP2A, PYGB, RPS23, SPTBN1, ANXA2, SHPK, UBA1, PYCR1, SEPTIN11, SSRP1, ATIC, SF3B5, RPL21, EEF1A2, RPS4X, RACK1, LTA4H, TXNL1, IGFBP7, ARCN1, UAP1, ITGAV, RPS5, CAT, RPL29, UBAP2L, KRT7, ACTBL2, RAB1A, YWHAG, GNAI3, CDK1, PRPF31, CAPZB, SON, SNX2, ENO1, TKT, STRAP, ARPC5L, RPL32, GSN, PSMD5, PCNA, HNRNPUL2, EPRS1, PRKAR2A, RBM3, MAPK1IP1L, MARS1, WDPCP, NASP, KRTAP19-5, DDAH1, TUBB2A, RPL4, IGF2BP1, SRRM2, CLPP, STOML2, EEF1G, SUB1, HNRNPA1, NCKAP1, NPM3, HYOU1, SLC7A5, USP14, EIF5B, PARP1, ACTR1A, PFN1, CCNB1, YWHAE, VIM, CAVIN1, CD109, RPL18, NUP35, IMPA1, RPS21, ACP1, CAPZA1, UBE2V1, PSMA2, STUB1, LLGL1, VTA1, MVP, PLEC, AK2, PDIA6, PSMB1, CCT5, GNB2, RPS11, RPA3, S100A11, ITGB1, RPL15, ST13, TMOD3, RNPS1, SNRPE, TFG, DSG1, SDHA, PSMB6, TALDO1, RPL13, TSR1, TOMM20, RPL10A, PSMA5, RPS27A, MCM5, AIFM1, DDX47, LRRC47, AKR7A2, LRPPRC, RPL27A, TPI1, VARS1, PHGDH, CD59, GANAB, HNRNPU, CCT7, KRT14, NTMT1, PLP2, SGTA, CS, TMEM109, CAD, TBCB, ZYX, ALDH9A1, RAB11B, PSMD12, ACADVL, SLC25A24, SEPTIN9, JPT2, RPL24, SARS1, NUTF2, PARK7, FUBP3, TPD52L2, BID, CKAP5, TRIM28, RAB5C, PRDX4, TPT1, CRYZ, PSMC3, ECH1, VCP, ACTR3, EHD4, DTD1, KRT8, HSPA1B, RAE1, STIP1, YWHAQ, EEF2, HSPA5, YWHAZ, PRPF19, NONO, H1-4, SSBP1, SSB, IDH1, DUT, SRSF11, BUB3, TMED9, UQCRH, ACTR2, PRDX3, RAB3GAP2, KRT9, CFL1, PDIA3, MCM3, SNRPD3, KARS1, NUP107, GLUD1, FLNA, PAFAH1B2, APMAP, BAX, SEC24C, GOT2, CACNA1F, PLIN3, USP5

Column: pntd.0012454.s005.xlsx-S2_Table-Unnamed_9
Genes (755): HYOU1, VIM, PSMC1, PSMD3, LDHB, PFKM, PUF60, TXNDC17, RNMT, PHGDH, MYL12B, SQOR, UQCRC1, RTCB, PSME3, SETSIP, PKM, PRDX5, KPNB1, COX6B1, DDOST, GPI, SFPQ, LRRC59, LASP1, NTMT1, PYCR1, DTD1, HK1, ADSS2, GCLM, MYOF, PFN1, HINT1, LMNB1, RPL35, PSMA3, ETFA, LMNB2, YARS1, TUBB3, UQCRH, EIF4G1, SOD2, NUDC, LRRC47, FTL, RHOA, CCAR2, ATP6V1E1, EIF3F, PPM1G, CLIC1, AIMP2, FLNB, CUTA, HNRNPF, DDX6, GLUD1, NUDT21, PLEC, RPA3, COMT, EIF4A3, ETHE1, RPS20, PCBP1, EIF2S3, USP5, RUVBL2, EIF3E, NANS, MT1G, RPL21, CKAP5, DLST, RPL24, EFTUD2, SRRT, SQSTM1, EIF3CL, PSMB6, EEF1B2, HNRNPL, SF3B3, PNN, RBBP7, PRPF31, VAMP3, SLC7A5, EIF4H, CRYZ, ITGAV, RPL3, STOML2, CCDC124, HSPA4, AKAP12, GDI2, CANX, TLN1, CFL2, RAB10, CAPG, CAPN1, MCM3, APMAP, LLGL1, ACTG1, ALB, SLC25A11, RBM4, EIF5B, TXNRD1, MARS1, CNN2, THRAP3, CNBP, TUBA4A, AIFM1, WARS1, GNAI2, ARFGAP1, SMC2, USP9X, SLIRP, EIF3A, TRMT112, PTPN1, TGM2, SEPTIN9, PAFAH1B2, EEF1D, MAT2A, GNAI3, PLOD3, PGAM5, H1-2, RALY, RPL27, RPS6, PFAS, MDH1, PRKCSH, PFN2, RPL18A, GOT1, TUBA1A, RPS13, SLC25A5, PPP1CA, RPS27, RPS25, RAB6A, DCTN2, ERP29, IDH1, ACAT2, PSMD13, HSDL2, PNP, SERBP1, YBX1, SPTAN1, CAPZA1, ACTC1, NSFL1C, RPS27A, UNC45A, CDV3, RTN4, RPL19, XPNPEP1, FUBP3, PAICS, PRDX4, RNPS1, CCT6A, HSPA9, NPM1, S100A6, RPLP2, G3BP1, COPG1, NOP2, NACA, KARS1, RPL10A, GFUS, ILF2, DYNLRB2, CAVIN1, PSAT1, NMT1, SCAMP3, UBA2, ANXA2, C1QBP, ATP5F1B, ACAT1, ATP1A1, FKBP4, KRT6A, MARCKSL1, CBR1, CMPK1, CORO1C, AGPS, AKR1A1, RAB1A, FSCN1, ENO2, MYL6, SRSF10, STRAP, S100A11, SSR4, HDGF, ZYX, PSMD14, EHD4, SRSF6, HLA-A, PDIA6, ACP1, PPIA, PCMT1, PSMC2, ACTB, PRKAR2A, UBE2V1, TPD52, PAFAH1B1, RPL4, TPD52L2, PHB1, NME2, EHD1, RPL18, AP2A1, PFDN1, RANGAP1, TRA2A, ALDOC, KRT7, CTSD, SRP9, LDHA, RAN, EPRS1, BTF3, HSP90AA1, ATP5F1C, RUVBL1, HNRNPR, ECH1, KRT8, RPL23A, PFKP, TNPO1, PREP, RPS21, DDX17, TPM1, PSMA8, FH, TIMM13, ESYT1, TPT1, NIPSNAP2, RPS18, LGALS1, UQCRC2, SNRPD3, JPT1, AP3B1, NUP155, RAB14, P4HA1, SRSF2, HSPE1, GSS, HSD17B4, PRDX1, KRT2, DDX47, KRT1, RPS7, PFDN2, EEF1A2, EIF4A1, NONO, CALR, PPME1, RPS11, RPS26, TPM3, HNRNPC, STIP1, RPL28, SLC25A24, NUP93, GDI1, HAT1, SEPTIN2, APRT, RPLP1, HNRNPUL1, ESD, RPS17, IMPA1, DOCK7, PYGB, ACTR2, SNU13, HMGB1, YBX3, DHX9, EIF3D, HNRNPK, ABCE1, SMC1A, VTN, TMPO, RECQL, CNDP2, KRT9, TSR1, PSMA2, IARS1, LMNA, PRKDC, DSTN, CORO1B, CSE1L, ARCN1, FAU, KRT14, KRT10, HADHA, ARF4, PSMA5, ICAM1, PDLIM1, CCT4, AKR1B1, ZNF207, RAB21, NUCLEOLIN, RPL5, NPEPPS, RPL37A, RPS4X, PLP2, ACOT7, DDX39B, RPA1, SND1, TALDO1, FUBP1, IGFBP7, TPI1, SEPTIN7, NASP, ACLY, H1-3, TRAP1, RACK1, DBNL, PSMD12, PHB2, RPL27A, VPS35, UBAP2L, RAB35, SMARCE1, HNRNPH3, SFN, APEH, UCHL3, PADI2, PYGL, NOP58, PPP2R1A, HSPA1B, PSMC3, GSN, RPS12, YWHAB, ADAR, CNN3, EIF3B, IPO5, SSBP1, YWHAG, RAB13, PTBP1, PFDN5, KRT16, CYB5R3, DDX21, PSMD5, RPS3, SRSF1, VCP, ENO1, CACNA1F, HSPA8, GARS1, SLC25A3, CAD, MCM7, SRP68, TUBB4B, ARHGAP1, PABPC1, HNRNPA3, HSPA5, PLIN3, TARDBP, IGF2BP1, HP1BP3, RCC2, SLC3A2, RPL10, AK2, DEK, COTL1, EIF3L, RPL15, DNAJA1, SHPK, RPSA, NQO1, ANXA6, SERPINH1, DDX25, ATP6V1A, TOMM20, HNRNPD, AARS1, RANBP1, BLVRA, H1-4, CCT3, MAPK1IP1L, EEF2, RBBP4, RAB3GAP2, SRSF11, DNM1L, RAB11B, CAP1, EEF1A1, CCT7, PGAM1, COX5A, CS, SRRM2, TUFM, USP14, HNRNPU, HSPH1, GAPDH, BSG, PMPCA, TMEM33, ATP6V1B2, HNRNPH1, RPL29, ANXA1, PSMA6, STUB1, MCM4, ARPC1B, PCNA, FIGNL1, MACROH2A1, ANXA4, RPL6, TAGLN2, CD109, PEBP1, CCT5, CDK1, TARS1, RPL38, FABP5, RAB8A, HSP90B1, SHMT2, VCL, ETFB, DAZAP1, XPO1, VARS1, CAPNS1, FKBP1A, H1-5, NSUN2, PARP1, XRN2, CSRP1, XRCC6, SEPTIN11, RANBP2, HSD17B10, RPS24, RPS3A, HDLBP, RPL13, KIF5B, NUTF2, GLS, HNRNPUL2, VDAC1, EWSR1, ALYREF, CBX3, ACADVL, RPL12, OLA1, ISYNA1, EIF5A, SF3B5, CLTC, PDIA3, GSTP1, ATP5F1A, RPL7, ARPC4, ECI1, MDH2, VASP, SGTA, SON, SNRNP200, ELOVL5, TUBA1C, G6PD, ANXA5, OAT, PSMB3, CTPS1, PTMS, DARS1, CAPRIN1, MATR3, ACO2, RCC1, TXNL1, ILF3, PAK2, HNRNPA1, SYNCRIP, MMS19, ERLIN1, ACTR3, SOD1, COPB2, GSR, RPL11, TCEA1, RPL26, RPL30, LAP3, IPO4, SRM, RBMX, LRPPRC, CYB5B, PPL, MYH9, MCM2, SPTBN1, DPYSL2, SNRPD2, TMOD3, EIF6, CAPZA2, RAB2A, PA2G4, GCN1, HNRNPA2B1, MAPRE1, TUBB2A, SNRPA1, TMED9, PRDX6, KRT5, MIF, SNRPE, RBM14, SRP14, RPN1, KPNA2, NCEH1, RBM3, RPRD1B, RPLP0, ARPC5L, SEC22B, BAX, MAP4, PDHB, CD44, YWHAQ, HNRNPM, IQGAP1, TRIM4, PAFAH1B3, TOMM22, COPS8, RPS15A, MTHFD2, ARPC5, GNB2, ATP5PO, SLC1A5, RPL8, NPM3, ETF1, BASP1, UBA1, GNB1, RPS8, SURF4, PDCD6IP, SRSF3, YWHAH, ACTN1, PSMC5, DLAT, SUGT1, DPP3, FLNA, EEF1G, CCT8, PSMB1, RPS5, RAC1, MTHFD1, HSP90AB1, CAT, TFG, FXR1, GANAB, UAP1, ECPAS, PRPF19, TKT, YTHDF2, SEC24C, KHSRP, GRHPR, RPL7A, CALM3, PCBP2, TMEM109, DDX3X, TUBB, RPL23, SSRP1, H2BC12, AKR7A2, CSNK2B, EEF1E1, DUT, AIP, STMN1, ITGB1, MYO1C, ANXA7, CFL1, RPL22, ALDOA, P4HB, VDAC2, TFRC, SDHA, ARHGDIA, ELOC, POLR2E, PSMD1, XRCC5, CAPZB, RPL13A, PPP1CB, PARK7, FASN, RPS2, TOP2A, RPS16, PPIB, ACTN4, YWHAE, YWHAZ, PTMA, SARNP, RNH1, PSMC6, GMPS, RPL14, CDC37, RPL32, RARS1, TAF15, VAT1, AHCY, CLPP, STAT1, PRDX3, WDR1, DYNC1H1, ATIC, TRIM28, TUBB6, PDCD5, CYC1, MYH10, NUP35, PSMA1, JPT2, RPS14, CAND1, ALDH9A1, SF3B1, TMSB10, CNPY2, PCBD1, NAP1L1, AHNAK, HSPB1, KRT18, NARS1, GOT2, RPS23, DDX5, TCP1, MVP, PGD, TMSB4X, MRPS23, RPE, ATP5PD, RPS19, FLNC, HSPD1, PTPA, RAB5C, PGK1, CCT2, CUL2, HUWE1, MSN

Column: pntd.0012454.s006.xlsx-S3_Table-Unnamed_9
Genes (67): PITRM1, MSH2, LTA4H, SEC13, H1-3, CSE1L, TSFM, RPL18A, H1-2, NCKAP1, CD109, RPL38, SRSF2, RPL19, TOMM34, SEPTIN9, DOCK7, PCBD1, SQSTM1, ELOC, USP9X, KRT14, SRM, RNPS1, SARS1, SNX9, SF3B5, PAFAH1B1, RANBP2, ETFA, MT1G, ICAM1, TBCB, SNRPD1, S100A6, VTA1, SFN, TARDBP, LSM2, PYGL, ALYREF, KIF5B, MACROH2A1, MYADM, TAF15, RECQL, OGA, PAK2, SMC3, EIF3A, M6PR, PLP2, EWSR1, ACP1, CFL2, RAB2A, AK2, TOMM22, EIF3L, LAP3, HYOU1, ALB, ARPC5L, ALDOC, ACAT2, LARP1, BID
